Gene lists read by software from the paper's tables and supplementary files (Rummagene). Names were converted to human gene symbols, whatever the organism studied; row order is not kept.

Genes (9): SOX17, NEUROD1, CST6, HOXB4, ITIH5, BMP6, AKR1B1, RASSF1, H3C3
Column: oncotarget-08-92483.nxml--Genes
Caption: to establish a cut-off for positive methylation according to Lehmann et al [36]. Table **1**  DNA methylation levels in peripheral blood cells from healthy controls (n=25) and corresponding cut-off valuesAKR1B1BMP6CST6HIST1H3CHOXB4ITIH5NEUROD1RASSF1SOX17

Paper: PMC5696198
